Paper: PMC9356425
Source: Rummagene, which extracts columns of genes from supplementary tables. Genes are given as human symbols even where the study used another organism, and not in the table's order.

Column: 12920_2022_Article_1327.nxml--Patient
Caption: In total, we detected **1**  Clinical data and mutations identified in the 16 FALS patientsF1F2F3-1F3-2F4F5F6F7F8F9F10F11F12F13F14F15
Genes (9): ATP5PF, F10, F11, F12, F2, F5, F7, F8, F9
